Paper: PMC9617412
Source: Rummagene, which extracts columns of genes from supplementary tables. Genes are given as human symbols even where the study used another organism, and not in the table's order.

Column: 12967_2022_3663_MOESM1_ESM.docx-0-Primary_antibodies
Caption: National Pharmaceutical Group Co., Ltd, Beijing, China. After that, the slides were repaired with **1**  Additional file 1: Figure S1. (A) The transfection efficiencies of sheL31-1 and sheL31-2 in HCT 116 cells were detected by qRT-PCR. (B) The transfection efficiencies of sheL31-1 and sheL31-2 in HCT 116 and RKO cells were evaluated through observing the fluorescence inside cells. Magnification times: 200×. (C) The densitometric analyses of Akt, P-Akt, CCND1, CDK6 and PIK3CA proteins expression. * P < 0.05, *** P < 0.001. Figure S2. (A) The volcano plot of gene expression profiling in HCT 116 cells with or without eL31 knockdown. Red dots represent upregulated DEGs, green dots represent downregulated DEGs. (B) The densitometric analyses of CDCA5, DEPDC1, MCM8 and NEK2 proteins expression. ** P < 0.01, *** P < 0.001. Figure S3. The transfection efficiencies of eL31, shDEPDC1 and eL31+ shDEPDC1 in HCT 116 cells were assessed through observing the fluorescence inside cells. Magnification times: 200×. NC (shDEPDC1+eL31): Control; eL31+NC-shDEPDC1: eL31 overexpression; shDEPDC1+NC-eL31: DEPDC1 downregulation; shDEPDC1+eL31: DEPDC1 downregulation and eL31 overexpression. Figure S4. (A) The transfection efficiencies of shDEPDC1-1, shDEPDC1-2 and shDEPDC1-3 in RKO cells were detected by qRT-PCR. (B) The transfection efficiencies of shDEPDC1-3 and sheL31+shDEPDC1 in RKO cells were evaluated through qRT-PCR detection. * P < 0.05, ** P < 0.01, *** P < 0.001. Figure S5. (A) Celigo cell counting assay was employed to show the synergistic effects of eL31 and DEPDC1 downregulation on RKO cell proliferation. (B) The flow cytometry was performed to show the synergistic effects of silencing eL31 and DEPDC1 on RKO cell apoptosis. (C) Colony formation assay was used to evaluate the ability of RKO cells to form colonies in shDEPDC1 and sheL31+ shDEPDC1 groups. (D, E) The migration rate of cells was detected in shDEPDC1 and sheL31+ shDEPDC1 groups by transwell assay (D) and wound-healing assay (E). shCtrl: Control; shDEPDC1: DEPDC1 downregulation; shDEPDC1+sheL31: DEPDC1 downregulation and eL31 downregulation. The data are expressed as mean ± SD. ** P < 0.01, *** P < 0.001. Table S1. Antibodies used in western blotting and IHC. Table S2. Primers used in qRT-PCR
Genes (9): NEK2, RPL31, GAPDH, DEPDC1, CDK6, CDCA5, CCND1, PIK3CA, MCM8

Column: 12967_2022_3663_MOESM1_ESM.docx-2-Gene
Genes (21): BLM, TRIB3, FANCB, RPL31, DEPDC1, CDCA5, BARD1, TOPBP1, TARS1, GAPDH, MCM8, BRD7, RFC4, OIP5, SKA1, NEK2, FANCD2, HMGB2, PLK1, AARS1, FANCA
